Paper: PMC11274173
Gene lists read by software from the paper's tables and supplementary files (Rummagene). Names were converted to human gene symbols, whatever the organism studied; row order is not kept.

Column: animals-14-02132.nxml-Table_1-Gene
Genes (8): GAPDH SLC6A14 SP8 SLC2A1 SEC14L1 PLEKHB2 LBH CTSD
